Source: Rummagene, which extracts columns of genes from supplementary tables. Genes are given as human symbols even where the study used another organism, and not in the table's order.

Genes (5): ABO, F11, F2, F5, FGG
Column: fcvm-08-647416.nxml--Unnamed_0; Data_Sheet_1.docx-0-Gene; Data_Sheet_1.docx-1-Gene
Caption: (F2), rs2036914 (F11), rs2066865 (FGG), rs6025 (F5), and rs8176719 (ABO) of the current study (**Table 3**)  Comparison of effect allele frequencies (%) in the general Hungarian and Roma populationsSERPINC1F2F11FGGF5ABO

Paper: PMC8576195
